Source: Rummagene, which extracts columns of genes from supplementary tables. Genes are given as human symbols even where the study used another organism, and not in the table's order.

Genes (747): SPECC1 CYLD MRO MYO16 FGFRL1 ZNF704 DDX21 PLCB4 ADAM19 SULT1C2 CUBN TPMT SEMA5A MBNL1 SFT2D2 EMX2 EFCAB7 ACAN C1orf21 TMEM117 LEPROT ABLIM1 ADIPOR2 ERAP2 HIF1AN DLX2 CCSAP STAC PALM LRP2 DNER SLC37A2 RIPK4 HOXC4 TPD52L1 PYM1 ERC2 TTYH2 ELOA BCL2L1 ASAH1 FGF1 XKR6 LSM12 KPNA2 CD109 MFSD2A STK32C C5orf15 CRTAC1 RAB27A ODAD1 FRAS1 TPD52L2 HCN1 DHRS3 GPC6 DNHD1 SYBU PPP1R9A MBIP MRPL33 DYNC1I1 CDH13 NPTXR TLN2 RPL6 NUAK2 ITGA9 MYO1D VCF1 MYB KLHL5 HOXB2 ADGRG3 RORA TCF7 ANKRD42 VAV3 CEBPZOS GALNT3 KLF12 ZNF106 POLN GSN FAR1 LRRC75A UTRN RAB11FIP4 ZNRF1 URI1 RALGAPA2 FRMD3 EBF1 CEP112 KATNAL2 HK2 PPP1R12A SNX24 COPS2 DUSP10 SUPT16H ZNF365 TTC39B LRIG1 COL1A2 SIRT1 SPAG4 CPED1 VASP ACOT11 GPR155 ERGIC2 EEA1 MLPH ATP7B MCTP1 BOC KCNQ3 NUBPL WFDC1 DLC1 PALM2AKAP2 HGSNAT MME TGFBI MAP3K7CL FEZ2 TRIM2 GRAP2 ERGIC1 CCBE1 UAP1 FZD6 LINGO1 LMAN2L SPTBN4 LEF1 TMEM45A NR1D1 ULBP3 MTPN LHFPL3 RELL1 ATP10A SERPINE1 TBXAS1 SIAE MYPN ROR1 CRADD IGF2BP3 ABHD6 APIP OSBPL5 PGM5 TRPM8 RRP12 AMOT LRP12 NOTCH2 COL24A1 COMMD8 MIB1 APCDD1 CLMN EBF3 COL6A3 ST8SIA6 FNIP2 HDAC9 SYN3 ADHFE1 HMGA2 MATN3 ASTN2 LAPTM4A ADAMTS1 USP1 TLR6 CITED4 RNF157 ZNF541 PPM1H LRRC58 TTLL7 SOCS6 FAM241A OSBPL1A P2RX7 SLC25A25 CEMIP SLC1A4 ATG4C NLRC3 EPB41L5 CDKN3 SPOCK1 TPRG1L E2F2 MBOAT1 ASCC3 ARNT2 BAMBI DGKG PPARGC1A ATP6V0A2 HPSE2 CYB561A3 EDEM3 NOLC1 TMEM33 GNPNAT1 TMCO4 COLGALT2 PTGFRN MBNL3 H2BC21 ADARB1 TGFBR1 ANAPC13 CSGALNACT1 CTNNA2 SHF HAS2 SAT1 DPYSL2 FAM167B ZBTB33 KCNQ5 MRPL1 KLHL24 CHST3 PROM1 FER1L6 GLI2 DNAJB4 WLS ARMH4 SRP19 ITGA11 DUSP1 CA13 EPB41L1 MAOA ATOX1 LAMA5 SLC46A3 SLC7A8 FRMD6 TAOK1 NRXN3 TSPAN11 CHMP4A MGST3 MEX3C FRMD4B TMEM38A LAMC3 PTTG1 IGFBP5 MVB12B CDC42EP3 FEZ1 PRELID2 SMOX SYDE2 LRP11 LIMA1 FHIP1A PIK3R3 SLC39A10 CAP2 UPK1A PHAX NNT FAM227B ZBED8 GGH BAZ2B PRR14 ACTN4 TXNIP SEC61A1 NECTIN3 SHROOM4 TSPAN3 PKNOX2 MRS2 CACNB4 PRKAR1A KIRREL3 CDH3 PDK4 DUSP5 DDX18 PSMD8 DCT GALNT15 SLCO3A1 SPARC USP38 RPS27 DUSP19 KLHL22 RRAS2 MMD EVI5 MRPL3 LMF1 TSPEAR ANAPC10 BNC2 ABL2 CRIM1 SNAI2 CIITA SLC25A4 NEDD9 KLHL6 ITSN2 ELL CHCHD6 DDHD1 BPNT2 FLVCR2 PADI3 MBP TUBA1C SEMA6D MAP9 H2BC11 ZNF420 SEMA3A CDC40 TMEM108 RGS9 ZSCAN5A NUDCD1 TRIB2 PPP3CC NINJ1 PPP1R14C FAM171B ANO4 CDH8 MYO5A MPP4 RCHY1 SLC25A48 TTC13 FOXK2 UNKL CYBRD1 IER2 MARCHF1 CNST CECR2 SGPP1 ARHGEF4 FAM222B ACO1 TMCO1 RSL1D1 EDIL3 SKI MET PDE6D SUSD6 MAGEC2 PTTG1IP VMAC TINAGL1 SLC2A10 FIBP COL11A1 HMCN1 DNMT3A MITF CCDC136 MED20 SYT5 KCNAB1 DMD RMP64 GFOD1 PDGFC BAP1 LBH USP48 SRFBP1 NCOA3 JUN ERC1 PITPNC1 PLPP4 KLF15 KATNAL1 CACHD1 CRLF3 ZDHHC21 CASP2 CEBPG SIGLEC15 RAPGEF4 FGD5 RASSF4 LRRK1 CRISPLD1 KBTBD8 MRPS6 CDK6 MGLL RAP1GAP SLC4A4 RAF1 PER3 MAPK1 CACNA2D1 ALCAM NT5E CA8 EPHA10 MTCL1 PLEKHS1 ZDHHC11 GABPB1 NOL11 PLAUR PHLDB2 RNF213 AFAP1 MICAL2 MARCHF6 SEPTIN11 BET1 TBL1XR1 PLXNA2 FAT4 CACNA1B MAP2K1 EFR3B RASD2 TAF7 KLF2 SUCO NID1 IGFBP6 TTC1 ITPR2 UBR5 MDGA1 TRAM2 SLC25A13 COBLL1 GXYLT2 H2BC12 KLF4 STAM ABCB4 CREB3L1 TRIM51 MXD1 MYOF PRRX1 TAX1BP3 RNF11 FZD7 TMCC1 TMEM18 BMPR2 CYP4F22 UROD ANXA1 ENOX1 IDH1 DCBLD2 NRG3 POU3F1 ID3 DEPTOR TMCC3 PHF21B GPR161 DOCK4 SCG2 KCTD9 GOLM2 MXI1 PAG1 ANK2 SLC6A17 HIPK3 PARP11 TSC22D2 RBMS3 SIPA1L2 SLC26A4 ACVR1 CHRM3 ADAM10 RECQL FBXO2 ACTA2 GOLIM4 ATP11A ITGAV DENND1B GEMIN8 PSD3 TSPAN5 CDH19 KLHL13 FTCDNL1 STK32A CADPS TCP11L2 RUNDC3B CPEB3 ELL2 F8 NFATC4 SORBS2 RNF43 VEGFA IGFBP3 GAB1 RNF182 PYGB EFNB2 CTSD LRPAP1 DCP1A TRMT6 WWTR1 MYH10 TRPM4 EMILIN2 DUSP6 GYPC ELOVL5 SLC7A11 NTN1 LRRC8D SYT14 KLF5 GLIPR2 GHR KIF3C RPF1 TNFRSF12A SLIT3 RBMS2 COX7B PRKAA2 CALCRL HMGXB3 NRN1 CHL1 SOX6 RAB6B LRIF1 LIPT2 CNOT8 LPCAT2 TRMT9B IFITM10 PDE3A MC1R DSG2 NKPD1 ITPR1 PLA2G6 ADGRB1 RSL24D1 XYLT1 SKAP2 JADE1 LDB2 DNTTIP2 ACTG2 HS3ST3A1 BICC1 CD70 GNPTAB NIPAL2 TSPAN9 CARD16 EPHA3 HES1 ST6GALNAC3 DYSF FBLN1 DOCK3 PALLD TMED10 PLEKHA7 SEMA6A RB1 METTL21A AFF3 VPS41 ATP6V0A4 CYP27A1 SH3GL1 MCL1 KYNU SLC22A23 HSPA12A C14orf132 IQGAP1 SLC25A36 EPHA4 AK7 RIOK2 B4GALT1 CORO2B SNPH SCFD2 SYNE2 SLCO5A1 HCN2 B4GALNT3 MZT1 COL12A1 H2AC6 TRABD2A CX3CL1 DACT1 FARP1 SNRK AFF2 STAT3 C2orf72 PLEKHH1 CPNE5 LPL GRIK2 FBXO32 ANKRD16 BLZF1 LNX2 EXTL2 GLDC SLC39A1 STOX2 DHDH RANBP10 ERRFI1 SPAG1 IL16 CD82 CPXM1 SCML4 APH1B SIRT4 EHHADH MYEOV TAF1A PNP EPAS1 PLEKHH2 TRPM3 PCSK6 SRRM3 ACSL4 PTPRG SFXN3 ZFP36 NHSL3 THSD4 ACAA2 B4GALT5 RPL9 S100A6 ARHGAP15 FNBP1L NLRP6 NEO1 ADCY2 TCEA1 ADAMTS17 FAM178B PRDM16 CTTNBP2 H1-2 NSG1 GEMIN2 TRIM8 PPP2CB SHC4 NAV2 CASP4 RAP1B HDAC4 REEP3 ARF3 RHBDL3 LRATD2 TMEM143 PLEKHG1 EXOC6B PCLO TFPI CCDC71L PLXNA4 MYL10 DCAF6 SPATA13 GDPD5 TNRC6A STS KDM1B TMEM64 RRM2 TENT5C CHST1 IVNS1ABP FMN2 PIKFYVE LGALS3 AFAP1L1 HNRNPA2B1 ZNF606 DNM3 PRR5L MYLK TPM1 MAPRE1 RELN FGF13 SLC8A1 ADCY9 ATP2B4 DLG3 TMTC2 SLC14A1 TRPC1 CDR2 SECISBP2 MBNL2 RNGTT RALY SDHAF2 H4C16 BEST1 TIGD1
Column: 12920_2018_424_MOESM5_ESM.xlsx-Sheet1-Gene_Name
Caption: GFP controls, by immunoblot (see Additional file 3). BAP1 transcript levels decreased similarly, to 7**5**  BAP1-sensitive calling-card target genes. List of the 784 genes identified by the combination of > 2-fold BAP1-sensitive RNA expression changes and calling-card transposon targeting. Each row gives the gene name, unique Ensembl identifier, and description for each gene. Linear fold change and adjusted p-value in gene expression are from RNA-seq data. Experimental hops, p-value, and fusion construct data are from the calling card experiments. (XLSX 135 kb)

Genes (746): LPL MAP9 TENT5C MRPL33 TRMT6 CYBRD1 RAB27A PPP3CC SPAG4 COL1A2 DEPTOR RPL9 PPP1R9A CHCHD6 KDM1B ADCY9 FGFRL1 ATG4C ADARB1 NOTCH2 IQGAP1 LRP11 APCDD1 EPHA4 CALCRL XYLT1 NOL11 FAT4 RANBP10 HMCN1 PLPP4 SFXN3 GXYLT2 SPARC TTC39B GOLIM4 FRAS1 CACHD1 KIF3C NRG3 SAT1 ANK2 ARNT2 IER2 SLC14A1 FGF1 EPAS1 ATP2B4 ZNF541 KPNA2 HDAC4 SUCO ERAP2 CTTNBP2 MBNL1 MLPH UROD DLX2 NRXN3 FHIP1A MET RB1 PRRX1 SHC4 PRKAR1A LRPAP1 SOX6 FAM167B CD70 GEMIN2 PLEKHH2 FAR1 BMPR2 TMEM33 GPR161 TMED10 HCN2 PALM PYGB TBL1XR1 RPS27 USP1 TMEM108 IGF2BP3 DDHD1 ZSCAN5A ACVR1 RSL1D1 TRIM2 BAMBI MYB COL11A1 ACO1 LGALS3 BOC STOX2 ZNRF1 DUSP19 SLC1A4 TTYH2 DCP1A KLHL24 RMP64 RBMS2 ZFP36 TGFBI SCML4 TPMT PDE3A MAPRE1 RNGTT AMOT COPS2 ABHD6 SLC7A8 SECISBP2 UBR5 LAPTM4A SUPT16H ADAM19 EPHA3 SLC25A13 NAV2 PRR5L TRIM8 MYO5A EXTL2 ALCAM NT5E LAMC3 DNM3 MRO ARHGAP15 KLHL6 NSG1 TSPAN9 PLEKHS1 FBLN1 WLS ADAMTS17 ZBTB33 ADCY2 USP38 ADAMTS1 KLHL22 SORBS2 SERPINE1 LRIG1 FEZ2 CA8 TPD52L1 DNER RGS9 TINAGL1 EPHA10 RRM2 ADAM10 NECTIN3 RAB6B GLI2 ZNF106 CASP4 SHF ANKRD16 ARHGEF4 ANAPC13 RPF1 EVI5 ERC2 SEMA5A DYNC1I1 MZT1 ACTG2 STS ZNF420 KLF15 KLHL5 PRKAA2 GHR SKI CDH3 ULBP3 DUSP10 FAM171B SLC25A36 DUSP5 SRRM3 PLXNA4 C14orf132 TTC1 SLC7A11 ASAH1 BAZ2B ERGIC1 MRPS6 B4GALT5 JUN KLF4 SLC25A4 MBIP PIKFYVE MDGA1 PER3 S100A6 CPNE5 SPOCK1 WWTR1 EDEM3 NEDD9 RASSF4 LRRC58 PIK3R3 GRAP2 ANXA1 IL16 RHBDL3 SLC25A48 KLF5 REEP3 TSC22D2 NUDCD1 KLHL13 CDH13 KCNQ5 CAP2 SEPTIN11 VASP SIRT4 MIB1 HMGA2 RAB11FIP4 SOCS6 EFNB2 DGKG MC1R TRAM2 CARD16 DCBLD2 H2BC11 NFATC4 VAV3 CDK6 ENOX1 STAT3 LEF1 NHSL3 NLRC3 LRRC75A LEPROT SHROOM4 APIP HES1 PLEKHH1 FZD6 HNRNPA2B1 MFSD2A BPNT2 FIBP MBOAT1 GPR155 PPP2CB MGLL RNF43 EPB41L5 CACNA1B RORA RAPGEF4 TCF7 NNT ABCB4 PAG1 LMAN2L DLG3 CHST3 CSGALNACT1 KCTD9 CECR2 ST6GALNAC3 SPAG1 STAM SPECC1 COX7B DACT1 TSPAN3 WFDC1 GALNT3 NIPAL2 KATNAL2 PTGFRN MGST3 ATP10A MBNL2 PARP11 MRPL1 SEC61A1 VMAC PGM5 AFF2 MBNL3 TMCO1 TMTC2 PPP1R12A SPATA13 COBLL1 H2BC12 ACSL4 LIMA1 GDPD5 ATP6V0A4 CYP27A1 SIGLEC15 SCG2 DENND1B MICAL2 KBTBD8 TMCC3 GALNT15 LRATD2 PHAX COLGALT2 DCT MED20 TMEM45A PLCB4 SLC6A17 ELOVL5 COMMD8 RPL6 EMX2 PDE6D ASCC3 TSPAN5 MITF PTTG1 COL24A1 DLC1 SRFBP1 CRIM1 CA13 GOLM2 EFCAB7 AFAP1 ACOT11 RNF157 SLC22A23 ST8SIA6 SLC37A2 TUBA1C ANAPC10 NTN1 CHST1 FAM227B PROM1 VCF1 HOXC4 RCHY1 TAOK1 TRPM8 ELL2 NPTXR DSG2 ABLIM1 DDX21 MMD BICC1 POLN BEST1 ATP11A PDK4 ODAD1 EEA1 PRELID2 MYPN SCFD2 HCN1 KCNQ3 CD82 NEO1 CEMIP SYT5 RAP1GAP FAM222B DOCK3 ATOX1 B4GALT1 RUNDC3B HGSNAT FAM241A STK32A CPXM1 CHL1 P2RX7 VEGFA IDH1 LIPT2 ADGRB1 GAB1 CEBPG GGH ARMH4 UPK1A CEP112 C2orf72 TMCC1 RRAS2 LSM12 TCEA1 TNRC6A ADIPOR2 ID3 IGFBP5 ANO4 CX3CL1 PLEKHG1 ACTA2 MATN3 SLC25A25 ZBED8 CTNNA2 LDB2 GABPB1 FOXK2 USP48 LRP2 MARCHF6 JADE1 CORO2B MARCHF1 FRMD3 C5orf15 SLC26A4 ASTN2 IGFBP3 TLR6 CASP2 FGD5 GYPC CYP4F22 NLRP6 CCBE1 DPYSL2 NID1 TXNIP MRS2 MTCL1 SEMA6A CDH19 KIRREL3 ZDHHC21 H4C16 TSPEAR TMEM64 METTL21A SKAP2 MTPN CDC40 POU3F1 CNOT8 LBH FZD7 TRPC1 TMEM143 PKNOX2 MME SNX24 MPP4 DYSF ITGA9 TTC13 CYLD ERC1 MBP CCDC136 CCDC71L EDIL3 KLF12 HIPK3 SFT2D2 MAP2K1 AFAP1L1 CPED1 IVNS1ABP MXD1 ELOA SNAI2 LINGO1 ITSN2 FLVCR2 RELN RECQL H2AC6 CYB561A3 TRIM51 PTTG1IP BAP1 SLC8A1 TAF1A ZDHHC11 ROR1 CCSAP DNMT3A HSPA12A PNP LNX2 RNF11 URI1 LPCAT2 PPM1H PALLD FBXO32 HMGXB3 ATP7B NKPD1 PSMD8 DNTTIP2 IGFBP6 MYL10 NCOA3 FNBP1L SIAE FMN2 DMD MRPL3 KLF2 EXOC6B MYO1D GFOD1 DHRS3 FARP1 CD109 RAF1 MCTP1 RELL1 LRP12 MAOA PITPNC1 MEX3C LRRC8D TMEM117 ANKRD42 MYO16 B4GALNT3 GNPNAT1 HIF1AN SLC39A1 RNF213 STAC DCAF6 ZNF704 ACAA2 CEBPZOS SULT1C2 DNAJB4 NOLC1 HOXB2 CDKN3 CDH8 AK7 RIOK2 CRADD TAX1BP3 SPTBN4 BLZF1 MYOF CACNB4 ABL2 KATNAL1 EBF1 RNF182 DUSP6 LRIF1 GSN TSPAN11 GLIPR2 RAP1B GNPTAB CLMN LMF1 ATP6V0A2 KCNAB1 CITED4 GLDC HPSE2 TIGD1 PCSK6 XKR6 CUBN PYM1 MAP3K7CL FRMD6 ACTN4 CTSD RALY GEMIN8 OSBPL1A TRIB2 UTRN MAGEC2 SLC39A10 SYDE2 PRDM16 TMEM18 RSL24D1 GRIK2 TNFRSF12A NRN1 SNPH DNHD1 FBXO2 DHDH PSD3 BCL2L1 EHHADH TBXAS1 MAPK1 TGFBR1 CPEB3 MCL1 COL12A1 NINJ1 SEMA6D ZNF365 SIRT1 SGPP1 FGF13 PDGFC MVB12B TFPI ACAN COL6A3 TRPM4 TPM1 LHFPL3 SUSD6 AFF3 H2BC21 KYNU SYBU RIPK4 DOCK4 HK2 SEMA3A FEZ1 FER1L6 SLCO5A1 TCP11L2 ERGIC2 MYLK NUAK2 PPARGC1A CHMP4A FTCDNL1 SYN3 VPS41 ITGAV RBMS3 PLEKHA7 CHRM3 ITPR2 STK32C SDHAF2 TMEM38A EMILIN2 EPB41L1 CREB3L1 RRP12 TRMT9B UNKL SRP19 MXI1 ARF3 F8 UAP1 SLC4A4 SYT14 RASD2 EBF3 EFR3B SIPA1L2 NR1D1 CDR2 FRMD4B TMCO4 CACNA2D1 IFITM10 SLC2A10 CIITA CRTAC1 THSD4 TAF7 CNST ITPR1 MYEOV BNC2 TRPM3 FAM178B HS3ST3A1 MYH10 RALGAPA2 H1-2 PTPRG SYNE2 SH3GL1 CADPS PCLO HAS2 SLCO3A1 DDX18 DUSP1 CRLF3 LAMA5 PLA2G6 TTLL7 TRABD2A ELL SLC46A3 PPP1R14C ADHFE1 NUBPL ITGA11 GPC6 SLIT3 TLN2 ERRFI1 CRISPLD1 FNIP2 CDC42EP3 PADI3 SMOX E2F2 ADGRG3 APH1B ZNF606 TPD52L2 SNRK BET1 LRRK1 PHF21B PRR14 PLAUR PHLDB2 TPRG1L OSBPL5 PLXNA2 C1orf21 HDAC9
Column: 12920_2018_424_MOESM5_ESM.xlsx-Sheet1-Gene_ID

Genes (498): LPP ERF CIRBP RIPK4 ARL5B TBP ZSCAN16 ZBTB37 MED21 PSMD7 SAC3D1 ABCG4 FAF1 BTN2A2 PDZRN3 ITGB1 FOSB EIF4EBP1 PCIF1 CTTNBP2NL TMEM38A ADD3 NFE2L2 NEDD4 HMGN4 ERBB2 KCNN2 MIER3 DHX8 EPRS1 SYNJ2BP TSR1 ACYP2 ANXA5 TSLIG3A TINF2 CHN2 KLC1 ZC3H13 CSNK1G1 STUB1 PPP1R13B SMPD1 IRF6 EIPR1 PLEKHA7 TAF1A GHR CDKN2C ZNF335 RFX1 HINT1 RNF217 TNRC6B KIF21A NLGN1 YEATS4 PRKCD TERF2IP DOT1L POLR1F LSM14B NCEH1 ARHGAP18 RBM42 CAV2 SEC23A PSMD13 CAMTA2 UTP25 FAM162A FBXL16 ITPKB ST6GAL1 ZC3H15 ATP2B1 SSBP3 PPIL3 ATP1A1 SERPINE1 PYCARD BAZ1A MYEOV GPD2 ZNF146 LBH IGF2BP3 PSMB1 AFAP1L1 PPP4R3B OTUD7B CHODL ANKRD54 SPEN DCTPP1 MANBAL POT1 GABPB1 FGF1 TULP4 NOP58 CAPZA1 EIF4G3 ZNF460 NUP58 AKT1S1 DHX37 GSK3A CNDP2 SLC35B1 COTL1 SAR1B RAB5C RMI2 SDCBP TXN2 CNOT3 MYORG MSI1 PARPBP RNF43 RGL1 DARS2 CD59 UPF2 POLR2K S100A10 BLZF1 RCC2 FCGR2A CDK12 RPL39L MASTL SWI5 CCDC91 DHX33 SHC1 MAP3K7 PPP1R35 NOP56 CDIPT TRIM62 USP8 MAML3 RAB27A PPP1R15B CBX7 LRATD2 PREX1 GOLGB1 PDK4 DNMT3B TOMM40 C2orf42 ZNF521 TPM4 MYO10 IMP3 KHDC4 NOS1AP SHF FBXL12 SENP7 PSMD12 NDUFAF7 HTATIP2 MYH7B PLEKHH2 FOXJ3 SCFD2 ZFAND6 RBM22 DDX27 MYOF TOP1 CDC23 ADK PLEKHB2 ARID1B RBM25 GP1BA LRRC58 HBP1 LPCAT2 POLR1G PDPK1 EHHADH STRAP BSG MAP2K1 NUP153 PSMB2 CTDSPL2 DST USP38 CHD1L PFN1 ENOX1 BPNT1 BICRA SEL1L LARP7 FOXO3 PELI2 ZC3HC1 SERTAD3 NDST1 SNX10 TDG DBF4B TMOD2 DICER1 ELF1 CEP55 FOXJ2 FZD3 CMTM7 COX8A NICN1 PRKAR1A BMI1 CHL1 DAD1 PDE3B ERAL1 OTUD6B AP2S1 TXNDC9 FAM222B ADAMTS7 EIF5A BLVRA MIS12 NUDT5 FKBP1B KHDRBS3 RHOB ANK2 KMT2D MEX3B LARP4B ARHGAP30 HPSE2 CARD6 MITF TWF1 ADIPOR2 SRSF5 SVIL INSR WEE1 PCYOX1 MRPL54 RAB5A DPM1 ARPP19 EGR2 TRERF1 VEPH1 DENND4B SPESP1 SNRPD1 ANO10 KIAA0586 SRGAP3 OTULINL WWC2 TRIB2 ZNF746 GTF2E1 SH3GL1 RHOBTB2 PREP TMEM167A TBC1D10B TLR3 IGSF11 KIAA1549L FIP1L1 HNRNPC PRKAR2B RAB8A CD63 P4HA1 CDC20 HSDL1 LEF1 KMT5A NSUN2 GRAP2 EBI3 AZIN2 ATF6 SNX1 KIF11 LYN NPHP4 CRTAP ID2 ZCCHC8 COL9A1 DTNB NCOA3 UFC1 ABCB5 ORC2 CNPY3 CPOX CHEK1 HMCN1 CSTF1 NUP50 RAPGEF2 RNF150 EIF3H TTC23 CRLF3 SLC16A10 COMMD10 DLGAP4 NUDT2 UTP23 ACTA2 CLPP PTGR3 KLHL36 NUP210 MRPL1 RORA ARID5B SGCA PSMA6 TBC1D22A MGAT1 ELMOD3 DENND2C ST3GAL6 EPHA3 TBC1D12 MBNL2 CPEB3 ANKRA2 CACYBP TCF7 ETF1 SMC4 FHIP2A VAMP2 COPA TCP1 WDR89 KAT2B ACTR3 ABHD3 TRIM2 LMF1 EMG1 HEMK1 FUBP1 SHC4 PUM2 MAP2K5 ACBD3 RTN2 ANXA1 YME1L1 PMP22 TIPIN PSMB5 GORAB SOX6 SNUPN ZNF621 STON1 SERPINE2 ADAM17 RPS27L GPBP1 RBM27 NOAZFP INPP5K TOR1AIP1 KIF5B BTD RPL30 SUMO1 MXI1 CGGBP1 CTR9 IFT122 KCNH3 FSTL1 ORMDL1 BROX ANXA2 MICAL2 RAB38 SLC30A5 SCAF8 RUNX2 DAAM2 TMEM65 SESN2 TMEM178A SEC14L1 MTMR6 DHRS3 PPM1D PPP1R9B EIF5B CPEB2 CTNNB1 AP1AR NGDN DOP1B ZFYVE26 ERN1 RAD51B CPNE8 GPR132 AP5M1 DUSP5 NFKBIZ WDR43 POLG2 NDUFAF4 FBXL19 RND3 IDH3B MAP4K2 SLC39A6 HMOX1 RPS6KA1 VCPIP1 PIK3C2B EVA1C MSRB2 PITPNA ENSA TMEM128 MYO7B PMAIP1 WWTR1 MCL1 CDC16 CALM2 NDUFAB1 SPTLC1 DGUOK PTGR2 MAP3K7CL TSHZ1 WBP4 GTPBP1 RASA3 AKAP13 PSME4 FAHD2B MRAS NUF2 RXYLT1 CCND1 CAVIN3 COMMD7 MYBBP1A PSMC3 METTL16 RPS6KC1 BCLAF1 ACOT11 DTNBP1 TRMT10A PNPT1 SLC20A2 UQCRC2 SLC2A8 SLC2A3 MTUS1 UBE2D3 CHMP4A TBCE CEBPZ SNRPB DENND6A MRPS21 SSBP1 AMACR B4GALT1 GGPS1 DYNC1I1 LRTOMT ETNK1 NR4A2 SF3B4 RAB3GAP2 ADAM10 TIPRL TRIM56
Column: 12920_2018_424_MOESM9_ESM.xlsx-A_and_B_chips_expression_data_C-Description
Caption: phenotypic distinction between class 1 and class 2 tumors, (Fig. 5a) (see Additional file **9**)  Heatmap data. Gene expression values from published microarray data of primary UM tumors depicted in heatmap in Fig. 5a. Each row gives the gene rank assigned by comparative marker selection, which molecular class shows upregulation, and the name of each gene. Signal-to-noise ratio (SNR), p-values, false discovery rate (FDR), Bonferroni correction, family-wise error rate (FWER), fold change, means and standard deviations were all calculated by the comparative marker selection software. The original expression values from the published data [6] used to assemble the heatmap are included. (XLSX 196 kb)

Paper: PMC6219186
